Paper: PMC9528698 (part 48 of 51)
Source: Rummagene, which extracts columns of genes from supplementary tables. Genes are given as human symbols even where the study used another organism, and not in the table's order.

Column: NIHMS1835045-supplement-Supp_table_11_17.xlsx-control_LMNA-Gene
Genes (102): ABCA10, ABCB9, ADAM23, ALK, AQP7, ASAP3, C1RL, CA14, CATSPERT, CC2D2B, CCDC85A, CDCA2, CEACAM19, CLCF1, COL6A2, CORIN, CPS1, CREB3L1, CSF1, CXorf58, EEF2K, ELF2, ELF3, EMP2, ETNPPL, EVA1A, FAM219B, FBXW8, FHIP1A, FHL2, FN1, FN3K, GAS2, GGT7, GIPR, GNG7, GRK5, GRM8, GRXCR2, GSS, HIVEP3, HMOX2, HSPA6, HYLS1, IDH2, IFT172, IGSF3, IL17RB, IL20RA, IMPA2, ITPRID1, LPCAT4, LRP4, MARCHF11, MCF2L, MCTP2, MLXIPL, MRPS6, MTA1, MYH6, NIPSNAP3B, NMRAL1, NXN, PAPPA2, PDE1A, PHACTR3, PITPNM2, PLP2, PPARG, PPARGC1B, PPP1R13L, PPP1R17, PPP1R1C, RASSF3, RBFOX1, RHOD, RIGI, RPS6KA3, RSU1, RTN4RL1, SDK1, SELENBP1, SFI1, SGCB, SHMT1, SIRAL2, SLC1A2, SLC29A1, STRIP2, SUMF2, TBX20, TESC, TLL2, TMEM106C, TMEM220, TMEM65, TOGARAM2, TRIQK, TRMT2B, TSPEAR, ULK3, VIPR2

Column: NIHMS1835045-supplement-Supp_table_11_17.xlsx-control_PKP2-Gene
Genes (61): ADGRE5, ALPK2, ARHGAP22, ASAP3, ATP2B4, B4GALNT3, CIAO1, COL4A2, DISC1, DOP1B, ELF3, EML1, ETNPPL, ETV6, FBN2, FPGS, GRIP2, GRK5, HRH2, HSPA6, IDH2, IGSF3, ITGA3, KCTD10, KIFC3, LOXL1, LPCAT4, MAN1C1, MCTP2, MEIS1, MTA1, MYH6, MYL6, MYO1E, MYOCD, NR2F2, NXN, OBSL1, PDE4B, PGM1, PLCG2, PLP2, PPARGC1B, PPP1R1C, QPCTL, RASSF3, RPS6KA3, RSU1, RTN4RL1, SELENOS, SLC12A7, SMYD1, SON, SPHKAP, SRSF10, SUMF2, TBX20, TMEM63B, VIPR2, YWHAZ, ZNF592

Column: NIHMS1835045-supplement-Supp_table_11_17.xlsx-control_PVneg-Gene
Genes (12): ADAMTS7, ELF3, HSPA6, IL17RB, ITFG2, KLHL23, MYH6, NXN, PDE4A, PLPP3, PNN, RHOT1

Column: NIHMS1835045-supplement-Supp_table_11_17.xlsx-control_RBM20-Gene
Genes (7): HSPA6, KLHL23, MCTP2, NFE2L3, RSU1, TOX, TSPEAR

Column: NIHMS1835045-supplement-Supp_table_11_17.xlsx-control_TTN-Gene
Genes (44): CDCA2, CDIN1, CERS4, CHST11, CXADR, ELF3, FBXW8, GBX1, GGT7, GRK5, HSPA6, IL17RB, ITGA3, KLHL23, KRTAP10-4, LAMA5, LPCAT4, MCTP2, MTA1, MYL6, NFE2L3, NUDT4, NXN, PLCG2, PLP2, PPARGC1B, PPP1R17, RASSF3, RSU1, RTN4RL1, SEMA3A, SFI1, SOCS3, STAT3, STRIP2, TBX20, TESC, TFAP2E, TLL2, TLN2, TMEM63B, TMEM65, TRABD, VIPR2

Column: NIHMS1835045-supplement-Supp_table_28_11.xlsx-control_LMNA-Gene
Genes (30): ADAMTS9, ADH1B, C7, CCDC18, CCL2, EFEMP1, FAM110B, FAM43A, FGF10, IGFBP5, KCNJ8, LRP4, NAV1, NGF, PCBP3, PCED1A, PDE1A, PI15, PLA2G2A, PTP4A3, RIPOR3, RPS21, RYR2, SLC50A1, SOCS3, STX16, SUMO2, TGFBI, ZNF423, ZNF98

Column: NIHMS1835045-supplement-Supp_table_28_11.xlsx-control_PKP2-Gene
Genes (18): ADAMTS9, ADH1B, C7, CSDC2, E2F4, FMO2, LRP4, PI15, PITPNC1, PLA2G2A, PNKP, RHOT2, RYR2, SLC11A2, SON, STX16, SYNPO2, TGFBI

Column: NIHMS1835045-supplement-Supp_table_28_11.xlsx-control_RBM20-Gene
Genes (8): ADAMTS9, C7, GADD45B, LRP4, MCC, PCBP3, PI15, TGFBI

Column: NIHMS1835045-supplement-Supp_table_28_11.xlsx-control_TTN-Gene
Genes (26): ADAMTS9, ADH1B, ASB13, C7, CCL2, CDH20, CFD, CMTM7, CMTM8, COL14A1, FGF7, HGF, LRP4, MAP3K8, MT1M, MT2A, NPY1R, PDE1A, PDGFRB, PI15, RGS16, SOCS3, STX16, SYNPO2, TGFBI, ZFP36L1

Column: NIHMS1835045-supplement-Supp_table_59_4.xlsx-LMNA_control-Gene
Genes (6): ABCC4, CRISPLD2, ELN, PDZD2, PTPRG, XYLT1

Column: NIHMS1835045-supplement-Supp_table_59_4.xlsx-TTN_control-Gene
Genes (14): ACTA2, CCDC97, CRISPLD2, ELN, GRID2, HS3ST4, KCNMA1, KCNQ5, KIF6, MYL2, NPPB, PTPRG, SLC8A2, ST8SIA1

Column: NIHMS1835045-supplement-Supp_table_11_1.xlsx-LMNA_control-Gene
Genes (1305): ABCA10, ABCB11, ABCC8, ABCG2, ABHD2, ABTB2, ABTB3, ACADL, ACE2, ACER2, ACKR2, ACOT12, ACSL4, ACSM5, ACSM6, ACSS3, ACTA2, ADAM18, ADAM2, ADAM22, ADAMTS12, ADAMTS3, ADAMTSL1, ADCY10, ADGRB3, ADGRF3, ADGRF4, ADGRG7, ADGRL3, ADH4, ADH6, ADNP2, AEBP2, AEN, AFAP1L2, AFF2, AGMO, AGPAT5, AHRR, AK3, AKAP11, AKT1, ALAD, ALCAM, ALDH1A2, ALDOB, ALG13, ALG9, ALKAL2, AMPD3, AMPH, ANAPC4, ANKDD1B, ANKRA2, ANKRD24, ANKRD30BL, ANKRD31, ANKRD33B, ANKRD45, ANKRD46, ANKRD50, ANKS1B, ANO2, ANTXR1, ANTXR2, ANXA3, AP1S3, APBA1, APBB2, APPL2, AQP9, ARAP2, AREG, ARFGEF3, ARGLU1, ARHGAP24, ARHGAP26, ARHGAP28, ARHGAP42, ARHGEF26, ARHGEF28, ARL13B, ARL9, ARRDC3, ARSJ, ART4, ASB17, ASB3, ASB5, ASCC3, ASNS, ASPG, ASPM, ATAD2, ATCAY, ATG4A, ATL1, ATOSA, ATP11C, ATP1A4, ATP1B4, ATP2B2, ATP2C1, ATP6V1B2, ATRNL1, B3GALT5, BAALC, BAAT, BACH1, BACH2, BAIAP2, BAZ1A, BBS7, BBX, BCL2, BCL2L1, BEND6, BEST4, BEX2, BFSP1, BICC1, BICD1, BLNK, BMAL2, BMP2K, BMP5, BMP8A, BMPR1A, BMPR1B, BOK, BRCA2, BRD8, BRINP1, BTBD16, BTBD8, BTG1, BTG3, BTLA, C10orf67, C12orf56, C14orf132, C1QTNF6, C1QTNF7, C1orf21, C21orf91, C2CD2, C3orf22, C4BPB, C5AR1, C5orf34, C5orf46, C5orf47, C6, C7, C8orf88, C9orf43, CA12, CA8, CACNA1B, CACNB3, CACNB4, CALB1, CALCB, CAMK2N1, CAMK4, CAPN12, CAPN9, CASD1, CASP10, CASP8, CASS4, CBFB, CC2D2A, CCDC13, CCDC138, CCDC158, CCDC181, CCDC196, CCDC6, CCDC63, CCDC88C, CCDC93, CCN2, CD160, CD200R1, CD226, CD247, CD8A, CD8B, CDC14A, CDC37L1, CDC50A, CDH17, CDH19, CDH20, CDH8, CDK5R1, CDKL2, CDKL4, CDKL5, CDKN1A, CDKN2A, CDKN2B, CDO1, CEL, CENPC, CENPU, CEP120, CEP126, CEP15, CEP72, CFAP299, CFAP53, CFAP58, CFAP61, CFAP70, CFAP95, CFL2, CHIC2, CHODL, CHRNE, CHST3, CHSY3, CIMIP6, CIMIP7, CIP2A, CISD2, CLEC2A, CLRN1, CLSTN2, CLTCL1, CLUL1, CLVS1, CNBD1, CNDP1, CNGB1, CNKSR3, CNNM1, CNTFR, COL12A1, COL23A1, COL28A1, COL7A1, COL8A1, COL9A1, COLGALT2, COMMD1, COTL1, COX7B2, CPEB4, CPED1, CPLX1, CPM, CPNE8, CRACDL, CRACR2A, CRB1, CREB5, CRIM1, CRISPLD1, CRISPLD2, CRTAC1, CRYZ, CSGALNACT2, CSNK2A2IP, CSTF2, CTBP1, CTDP1, CTTNBP2, CUX2, CYB5R4, CYP26B1, CYP2C8, CYP2U1, CYP3A5, CYSLTR1, CYTIP, DAAM2, DBF4, DCBLD2, DCLK1, DDAH1, DDB2, DDIAS, DDX60, DDX60L, DEF6, DGKB, DGKH, DGKI, DHCR24, DHRS3, DHRS9, DIO2, DIP2B, DIPK1B, DIPK1C, DIPK2A, DIXDC1, DLG5, DLGAP1, DNAAF11, DNAH10, DNAH12, DNAH6, DNAH7, DNAI3, DNAJA1, DNAJC15, DNAJC9, DNM3, DOCK4, DOCK5, DOK3, DOK6, DPYS, DPYSL2, DPYSL3, DSEL, DSG1, DTHD1, DUSP15, DYNC2H1, DYNLL2, DZIP1, EAF2, EBF3, EDA2R, EDNRA, EEF1A1, EFCAB13, EFR3A, EFS, EGFR, EGLN3, EIF2AK3, EIF2S3B, ELAPOR2, ELOVL6, EMC10, EML6, ENAM, EPAS1, EPB41L2, EPB41L3, EPB41L4B, EPHA7, EPS8, EPS8L1, ERAP1, ERC2, ERCC4, ERI1, ERICH3, ERICH6, ETNK2, ETV4, ETV5, EVA1C, EXT1, EYS, F2, F8, FABP2, FAM110B, FAM161A, FAM171B, FAM181A, FAM184A, FAM194C, FAM20A, FAM216B, FAM227A, FAM241A, FAM47E, FAM47E-STBD1, FARP1, FAS, FAT3, FAT4, FBXO15, FBXO30, FBXW12, FDXR, FECH, FEM1C, FER1L6, FERMT1, FGD4, FGF13, FGF2, FGF23, FGF5, FGFR1OP2, FHDC1, FKBP5, FLACC1, FLG, FLI1, FLNA, FLNB, FLRT2, FMN1, FMO4, FMR1, FNDC3B, FNIP2, FNTB, FOXN4, FOXO1, FOXO3, FOXP4, FPR1, FREM2, FRMD4B, FRMD6, FRMPD4, FRRS1L, FRZB, FSCN1, FSIP1, FSTL4, FTCDNL1, FUT8, FXYD7, FYN, GADD45A, GAK, GALNT12, GALNT18, GALNT7, GALNTL5, GAP43, GARIN1B, GC, GCNA, GDAP1, GDF15, GEMIN8, GEN1, GJB7, GLDN, GLIPR1L2, GLIS1, GLRB, GLS, GLT8D2, GNAQ, GNAT3, GOLGA7B, GP6, GPC3, GPHN, GPR137C, GPR156, GPR171, GPR173, GPR176, GPR63, GPR68, GPR85, GRB10, GREB1L, GRIA2, GRIA3, GRIA4, GRIK4, GRK3, GRK7, GRM1, GSDMB, GSDME, GSTO2, GTF2A1, GTPBP2, GUCY1A2, GUF1, GULP1, GXYLT1, HAPLN3, HAUS6, HAVCR2, HBA2, HBB, HBP1, HCFC1, HCLS1, HEATR9, HEBP2, HEG1, HEPH, HERC5, HHIPL1, HHLA2, HK2, HLF, HMCN1, HMGA2, HMGB1, HMGB2, HMGN1, HMGN2, HMGN5, HMMR, HNMT, HORMAD2, HPF1, HPGD, HPGDS, HRH4, HRNR, HS3ST3A1, HSF5, HSPA2, HSPA4L, HSPH1, HTR7, HTRA4, HUS1, HYAL4, HYCC1, IDNK, IDS, IER5, IFT74, IGFBP2, IGSF11, IGSF5, IL17B, IL17D, IL19, IL1R1, IL1RAP, IL20RB, IL25, IL31RA, IL34, IL3RA, IL7, ILDR2, IMPA1, IMPG2, INAFM2, INHBA, INPP4B, INSL6, INTS6L, IP6K3, IPCEF1, IPO11, IPO5, IQCM, IQCN, IQUB, IRAG1, IRAK3, IRF6, IRGM, IRS2, ISG20, ITGA1, ITGA10, ITGA11, ITGA2B, ITGB8, ITPR1, ITPR2, IYD, JAK1, JAK2, JAKMIP3, JAM2, JCHAIN, KATNAL2, KATNIP, KBTBD8, KCNAB2, KCND2, KCNG2, KCNMB1, KCNMB2, KCNMB4, KCNQ2, KCNQ3, KCNT2, KCTD8, KHDRBS3, KIAA1217, KIAA1328, KIAA1549L, KIAA1614, KIF1A, KIF20B, KIFAP3, KLF15, KLHL2, KLHL20, KLHL25, KLHL3, KLHL36, KLHL4, KLRD1, KLRF2, KPNA4, KRABD3, KSR1, LAMA3, LAT2, LCA5, LCA5L, LDLRAD4, LEF1, LEPR, LGALS4, LGR5, LHFPL1, LHFPL3, LHX4, LIFR, LIMA1, LIN7A, LIPA, LIX1, LNX1, LPCAT2, LPIN1, LPIN2, LRAT, LRGUK, LRP2BP, LRRC1, LRRC3B, LRRC8A, LRRCC1, LRRIQ3, LRRN2, LRTM3, LSM6, LSMEM1, LTBP1, LTF, LUC7L2, LURAP1L, LY96, LYAR, MADD, MAEA, MAL, MAMDC2, MAML2, MAMLD1, MAN2A1, MAN2B2, MAOA, MAP1B, MAP2, MAP3K7, MAP3K7CL, MAP7, MAP7D2, MAPK10, MATN2, MBNL3, MBOAT2, MCAM, MCF2, MCOLN2, MCUB, MDM2, MED12L, MERTK, MFAP3, MGAM, MGAT3, MGLL, MICAL2, MID1, MIS18A, MIS18BP1, MKLN1, MKNK2, MMRN2, MNMIP1, MNS1, MOB2, MOBP, MORC4, MOXD1, MPP4, MRAP, MRAP2, MRC1, MROH2B, MSANTD1, MSANTD4, MSH4, MSS51, MT-ND5, MTCL1, MTHFD2L, MTM1, MTMR14, MTMR7, MTPN, MTURN, MUC13, MXD4, MYBL1, MYBPC2, MYBPHL, MYF6, MYH11, MYH15, MYL1, MYL4, MYLIP, MYLK, MYO10, MYO15A, MYO1B, MYO5B, MYOZ1, N4BP2L1, NAAA, NABP1, NAV2, NCKIPSD, NCOA7, NCR1, NCR3LG1, NDUFAF6, NEB, NECAB2, NEK3, NEK5, NETO1, NEURL1B, NFASC, NFATC1, NFE2L1, NFYA, NIBAN3, NKAIN1, NKAIN3, NLRP2, NMUR2, NNMT, NOL4, NOSTRIN, NOVA1, NOXRED1, NPAS3, NPNT, NPPA, NPPB, NR2E3, NRCAM, NRK, NRN1, NRXN3, NSG2, NTRK2, NUDT16, NUP210L, NUP62CL, NUSAP1, NXPE1, NXPE2, NXPH1, OCA2, OCRL, ODC1, OGDHL, OGFRL1, OIP5, OIT3, ONECUT2, OPRM1, OR2T12, ORAI2, OSBPL6, OSGIN2, OTOGL, OTUB2, OTULIN, OXCT1, P2RX1, P3H2, PABPC1L, PACRGL, PAFAH2, PAG1, PALM2AKAP2, PANX1, PAPLN, PAPPA, PAPSS2, PARP10, PARP8, PARVA, PARVG, PATL2, PAX3, PCBP4, PCDH17, PCDH9, PCNT, PCNX2, PCSK5, PCYOX1L, PDCD1LG2, PDCD4, PDCL, PDE3B, PDE6A, PDE7A, PDGFC, PDGFRL, PDLIM1, PDZD2, PELI2, PFKFB1, PFKFB4, PGAP4, PGBD2, PHEX, PHF19, PHF21B, PHF3, PHLDA1, PHLDA3, PHYHD1, PHYHIPL, PI16, PI4K2A, PIF1, PIK3IP1, PIK3R1, PIP4P2, PITX2, PIWIL4, PKD2, PKHD1L1, PKNOX1, PKP1, PLA1A, PLA2G12B, PLAGL2, PLB1, PLCE1, PLCXD2, PLCZ1, PLEKHG7, PLIN2, PLK4, PLP1, PLPPR1, PLSCR4, PLXNA3, PLXNB2, PNCK, PNMT, POC5, POFUT2, POLA1, POLH, POLN, POLQ, POLR2M, POU2F2, PPEF1, PPFIA2, PPID, PPM1B, PPM1E, PPP1R36, PPP2CB, PPP2R1B, PPP2R2B, PPP2R2C, PPP4R4, PRCP, PRDM11, PRDM6, PRDM8, PRDX4, PREP, PREX2, PRICKLE1, PRICKLE2, PRKAR2B, PRKCH, PRKD1, PRKG2, PRMT8, PROM1, PROS1, PRPH2, PRSS38, PRUNE2, PSMD8, PTCHD1, PTCHD4, PTGER3, PTGFR, PTH1R, PTK2B, PTPN13, PTPN14, PTPN7, PTPRB, PTPRQ, PTPRR, PWWP3B, QSOX1, RAB11FIP1, RAB11FIP2, RAB23, RAB31, RAB32, RAB40A, RAB8B, RAD21, RAD51AP2, RAD51B, RAD54L, RAI14, RAI2, RAP2A, RAP2B, RAPGEF6, RASL10A, RBM44, RBMS3, RBPMS, RCL1, RELL1, RELN, RERGL, RFTN2, RFX3, RGMB, RGS20, RGS7BP, RHCG, RHOBTB1, RIDA, RIF1, RIMOC1, RMDN2, RND3, RNF103-CHMP3, RNF152, RNF175, RNF216, RNF217, RNF24, RNF6, ROCK2, ROPN1L, RORA, RPGR, RPS27L, RPS6KA2, RRAS2, RRBP1, RRM2B, RSPO3, RTKN2, RTN1, RTN4, RTTN, RUFY3, RUNDC3B, RUSC2, RXFP2, RYBP, SAMD12, SAMHD1, SAMTOR, SAP25, SAXO1, SCARB2, SCGB3A2, SCN11A, SCN2B, SCN3B, SCRIB, SCUBE2, SDC2, SDSL, SEC24D, SELPLG, SEMA3D, SEMA3E, SEMA3G, SEMA4A, SERPINE3, SESN2, SESN3, SETBP1, SEZ6L, SGCE, SGMS2, SGO2, SGTB, SH3BGR, SH3GL3, SH3RF3, SHC3, SHC4, SHISAL1, SHROOM1, SHROOM3, SINHCAF, SIPA1L1, SLA, SLAIN1, SLAIN2, SLC10A1, SLC13A1, SLC14A1, SLC14A2, SLC16A12, SLC16A9, SLC1A3, SLC22A14, SLC22A17, SLC24A1, SLC25A21, SLC25A22, SLC25A29, SLC25A30, SLC25A48, SLC26A4, SLC26A7, SLC28A1, SLC29A3, SLC2A9, SLC35F4, SLC38A6, SLC39A10, SLC39A12, SLC39A8, SLC3A2, SLC45A2, SLC48A1, SLC4A7, SLC52A1, SLC66A2, SLC6A1, SLC6A12, SLC6A4, SLC6A6, SLC7A11, SLC7A13, SLC7A2, SLC7A7, SLC7A8, SLC8A3, SLC9B1, SLC9B2, SLC9C2, SLCO1A2, SLCO1B1, SLCO1C1, SLCO4A1, SLFN5, SLIT2, SLITRK4, SLN, SMAD1, SMAD4, SMC6, SMCO2, SMIM12, SMOC1, SMOC2, SNAP47, SNCA, SNCG, SNRK, SNX31, SNX8, SOCS1, SORBS3, SORT1, SPAAR, SPAM1, SPATA18, SPATA22, SPATA4, SPATA6L, SPATA9, SPATS2L, SPC25, SPCS3, SPDYA, SPINK1, SPINK13, SPINK2, SPINK9, SPMAP2L, SPMIP2, SPOCK1, SPON2, SPRED1, SPRED3, SPRY1, SPTSSB, SRARP, SRCIN1, SRGAP3, SRRM3, SRSF12, ST6GALNAC3, ST6GALNAC5, ST8SIA6, STAMBPL1, STARD4, STAT1, STAT4, STK31, STMN1, STPG2, STX2, STX6, STXBP5L, STYK1, STYXL1, SULF1, SULT1C4, SYBU, SYCP2, SYNE2, SYNE3, SYNPR, SYT10, SYT16, SYTL2, TAB3, TACC1, TACC3, TADA2B, TAFA4, TAPT1, TASP1, TBC1D1, TBC1D9, TBPL1, TCAF2, TDRD9, TDRP, TECTA, TEK, TET2, TEX29, TEX9, TFEC, TG, TGFB2, TGFB3, TGFBRAP1, TGS1, TINAG, TJP3, TLE4, TLR3, TMCC3, TMEM108, TMEM150C, TMEM232, TMEM236, TMEM71, TMIE, TMPRSS7, TMSB15B, TMTC1, TMX4, TNFRSF10B, TNFRSF10D, TNFRSF11A, TNFSF13B, TOX2, TPH2, TPM3, TPP2, TPPP, TPRG1, TPST1, TRABD2A, TRABD2B, TRAF1, TRAF5, TRANK1, TREH, TRIM38, TRIM59, TSC22D2, TSGA10, TSLIG2, TSPAN1, TSPYL2, TTC21A, TTC23L, TTC39C, TTC5, TTC8, TTLL7, TUB, TUBB8, TULP2, TWSG1, TXK, TXNRD1, TXNRD3, UACA, UBE2U, UBR4, UBXN8, UCHL1, UCP1, ULK1, ULK4, UNC5C, UNC5D, UNC79, UNC80, UPK1B, UPP1, UPP2, UPRT, URB1, USP38, USP50, USP53, UST, UTP23, VCAN, VCL, VEGFC, VGLL2, VPS41, VSTM2L, VTCN1, VWA3B, VWA5B1, VWC2L, VWCE, VWDE, WASF3, WASHC2A, WASL, WDR17, WDR44, WDR49, WDR64, WDR91, WFS1, WIPF3, WIPI2, WNT9A, XG, XPC, XPO1, XPR1, YBX3, YIPF7, YPEL1, YTHDC1, YWHAG, ZBBX, ZBTB16, ZBTB21, ZC2HC1A, ZCCHC9, ZDHHC14, ZDHHC19, ZDHHC21, ZFAND5, ZFHX4, ZFP2, ZFR2, ZKSCAN3, ZKSCAN5, ZMAT1, ZMAT3, ZNF106, ZNF117, ZNF189, ZNF20, ZNF300, ZNF365, ZNF385D, ZNF407, ZNF423, ZNF441, ZNF470, ZNF516, ZNF561, ZNF622, ZNF667, ZNF827, ZSCAN30, ZSWIM6

Column: NIHMS1835045-supplement-Supp_table_11_1.xlsx-PKP2_control-Gene
Genes (565): ABCA8, ABCG2, ABTB3, ACADL, ACKR2, ACOT12, ACSS3, ADAM2, ADAM22, ADAMTS3, ADAMTSL1, ADCY10, ADGRF4, ADGRL3, ADNP2, AFF2, AGMO, AHRR, AK3, AKTIP, ALDH1A2, AMPD3, AMPH, ANKRD31, ANKRD33B, ANKRD45, ANTXR2, APBB2, APPL2, AQP9, ARFGEF3, ARGLU1, ARHGAP10, ARHGAP24, ARHGAP26, ARHGAP42, ARHGAP6, ARL13B, ARMH3, ARSJ, ART3, ASB17, ASB4, ASCC3, ASIP, ATAD2, ATOSA, ATP10D, ATP1B4, ATP2C1, ATRNL1, B3GALT5, BAAT, BBX, BCL2, BICC1, BMPR1B, BRCA2, BRD8, BTBD8, BTC, C1orf21, C21orf91, C5orf46, C5orf47, C6, CA8, CALHM4, CARMIL1, CASD1, CAST, CATSPER1, CCDC158, CCDC6, CCDC63, CCDC93, CD200R1, CD226, CDC14A, CDC23, CDC37L1, CDKL5, CENPA, CENPC, CEP126, CEP192, CEP350, CFAP61, CFAP70, CFAP95, CFAP99, CHIC2, CHSY3, CLDN16, CLEC2A, CLRN1, CLUL1, CLVS1, CNST, COBL, COL12A1, COL23A1, COL28A1, COL9A1, COMMD1, COPS7B, COTL1, CPEB4, CPED1, CPNE8, CRACR2A, CREBRF, CRIM1, CRIPTO, CRISPLD1, CRTAC1, CSGALNACT1, CYP26B1, CYP3A5, CYSLTR1, DAAM2, DCT, DDIAS, DDX60, DEPTOR, DGKG, DHRS3, DHX15, DIP2B, DIPK1C, DIXDC1, DLGAP1, DMRT1, DNAAF11, DNAH12, DNAI3, DNAI7, DNAJC15, DNM3, DOCK5, DOK6, DPYSL2, DROSHA, DSE, DTHD1, DYNLT5, DZIP1, ECHDC3, EDA2R, EDNRA, EFCAB6, EFR3A, ELOVL6, ENAH, EPB41L4B, EPHA7, ERAP1, ERCC4, ERICH3, ERN1, EXOC6, EXT1, EYS, F8, FAM133A, FAM13C, FAM171B, FAM227B, FAM241A, FAM47E, FAM47E-STBD1, FAT4, FAXDC2, FBXO42, FGD4, FGF13, FKBP5, FLACC1, FLI1, FLVCR2, FMO5, FMR1, FNDC3B, FNIP2, FNTB, FOXO1, FOXO3, FPR1, FRMD7, FRMPD4, FRRS1L, FTCDNL1, GABPA, GABRB1, GBF1, GEN1, GLDN, GLIPR1L2, GLRB, GLT8D2, GP6, GPCPD1, GPHN, GPR137C, GPR173, GPR63, GREB1, GREB1L, GRIA3, GRID2, GRK3, GSG1L, GXYLT1, GYS2, HBB, HBP1, HCLS1, HCN1, HDAC4, HEG1, HEPH, HHLA2, HLF, HMGN5, HPGD, HRH4, HSD17B11, HYAL4, IAPP, IFT74, IGF2R, IGSF11, IL31RA, IL3RA, IL7, IPCEF1, IPO11, IQCM, IQUB, IRAK3, IRF6, ITPR2, JAK1, JAK2, JAKMIP2, JAM2, JARID2, KANK1, KBTBD7, KCND2, KCNG2, KCNIP4, KCNMB2, KCNMB4, KCNQ5, KCNT2, KCTD3, KCTD8, KEL, KHDC1, KHDRBS3, KIAA1328, KIAA1549L, KIF1A, KLF9, KLHL2, KLHL36, KLHL4, KLRD1, KLRF2, KRABD3, L3MBTL4, LAMA3, LDLRAD4, LEPR, LGALS4, LIAS, LIFR, LIN7A, LMO7, LPIN1, LPIN2, LRRC3B, LRRCC1, LRRIQ3, LTF, LY96, MAIP1, MAOA, MAP2, MAP3K5, MAP3K7CL, MATN2, MBNL3, MBOAT2, MED12L, MFAP3, MICAL2, MKLN1, MLF1, MMP16, MOB3B, MOBP, MPP4, MRAP2, MROH2B, MRTFB, MSH4, MTCL1, MTFR1, MTHFD2L, MTM1, MTMR14, MTUS1, MUC13, MUC19, MXD4, MYBPC1, MYH15, MYL4, MYLIP, MYLK, MYO16, N4BP2L1, NAA11, NAAA, NCOA2, NDFIP2, NEDD4L, NETO1, NEURL1B, NFE2L1, NID2, NKAIN3, NME5, NNMT, NOSTRIN, NPAS3, NPAT, NPNT, NRK, NSG2, NSUN2, NUDT6, NUP210L, NUP62CL, NXPE3, NXPH1, OGDHL, ONECUT2, OSBPL1A, OSBPL6, OSGEPL1, P4HA1, PACRGL, PALM2AKAP2, PARD3B, PARVA, PCDH9, PCNX2, PCSK5, PDCD1LG2, PDCD4, PDCL, PDE7A, PDGFRL, PDLIM1, PDZD2, PELI2, PFKFB1, PGAP2, PHF3, PHYHD1, PID1, PIK3C2G, PIK3IP1, PIK3R1, PIP4P2, PIWIL4, PKD2, PKHD1L1, PLA1A, PLA2G12B, PLCE1, PLCZ1, PLIN2, PLK4, PLSCR4, PM20D2, PNMT, POLA1, POLN, PON2, PPEF1, PPM1B, PPM1E, PPM1L, PPP1R36, PPP2R2B, PRCP, PRDM8, PREX2, PRIMPOL, PRKCE, PRKD1, PROS1, PSD3, PTCHD1, PTCHD4, PTGFR, PTK2B, PTPN14, PTPRB, PTPRM, PTPRQ, PWWP3B, RAD21, RANBP17, RBL2, RBM46, RERGL, RHBDL3, RHOBTB1, RIDA, RIMOC1, RMDN2, RNF175, ROPN1L, RORA, RPGR, RPS6KA2, RUFY3, RUNDC3B, SAMHD1, SAXO1, SCD5, SCGB3A2, SEMA3E, SESN1, SHC3, SHC4, SHOC1, SLA, SLAIN2, SLC16A12, SLC1A3, SLC22A16, SLC25A21, SLC25A30, SLC49A4, SLC4A7, SLC66A2, SLC7A11, SLC7A8, SLC9B1, SLCO1A2, SLCO1B1, SLCO1C1, SLCO6A1, SLIT2, SLITRK4, SLN, SLX4IP, SMAD4, SMARCA2, SMC6, SMOC2, SNAP47, SNCA, SNX13, SOS1, SPAM1, SPATA6L, SPDYA, SPEF2, SPINK1, SPINK2, SPINK9, SPMAP2L, SPMIP2, SRCIN1, SRSF12, ST8SIA5, STK31, STPG2, STRBP, STYK1, SULT1C4, SYBU, SYNE3, SYNPR, SYT16, SYTL2, SYTL3, TAB3, TAFA4, TASP1, TBC1D1, TBC1D8, TBCK, TDRD9, TEK, TERF2, TEX14, TEX9, TFDP2, TG, TGFBR3, TINAG, TMEM140, TMEM150C, TMEM71, TMPRSS7, TMTC1, TPH2, TRAF5, TSC22D1, TTC23L, TTC27, TTC39C, TTC5, TTLL7, TUB, TWSG1, TXK, TXLNB, TYW3, UHRF2, ULK1, UNC5D, UNC79, UNC80, UPP2, USP25, USP53, UST, VCAN, VEGFC, VPS41, VSTM4, VWDE, WASF3, WASHC2A, WDR93, WNT2B, WNT9A, XG, XPR1, YAF2, YBX3, YPEL3, YWHAG, ZBBX, ZBTB16, ZC2HC1A, ZFP2, ZMAT1, ZNF106, ZNF117, ZNF189, ZNF678, ZNF827, ZRANB1, ZSCAN5A, ZSWIM6

Column: NIHMS1835045-supplement-Supp_table_11_1.xlsx-PVneg_control-Gene
Genes (322): ABCG2, ACADL, ACOT12, ACSL4, ADAM18, ADAM2, ADAM22, ADGRL3, ADH4, AFF1, AGMO, AGPAT4, AHRR, AK3, ALCAM, ALDH1A2, AMPH, ANKRD45, ANKRD46, ANTXR2, APBB2, AQP9, ARFGEF3, ARGFX, ARHGAP24, ARL9, ARRDC3, ARSJ, ART4, ASB17, ASB5, ATL1, ATP10D, ATP1B4, ATP2C1, B3GALT5, BACH2, BCL2, BICC1, BICD1, BMPR1B, C14orf132, C21orf91, C2orf76, C5AR1, C5orf46, C5orf47, C7, CA8, CACNA1B, CACNA2D1, CASD1, CC2D2A, CD226, CDC14A, CDKN1A, CENPA, CEP126, CHODL, CLRN1, CNKSR2, COL12A1, COL8A1, COL9A1, COMMD1, COPZ2, CPM, CRISPLD1, CUX2, CYP26B1, CYP2U1, CYP3A5, DCAF4L1, DCLK1, DDX60, DHFR, DHRS3, DIPK1C, DNAAF11, DNAH12, DNAJC15, DTHD1, EDA2R, EEF1A1, EGLN3, ELOVL6, ENAM, EPHA4, EPHA7, EPS8, ERC2, ERCC4, EXOC1, EXOC6, EXT1, EYS, FAM216B, FAM47E, FARP1, FAT3, FAT4, FGD4, FGF13, FLACC1, FLI1, FMO4, FNDC3B, FNIP2, FSIP1, FTCDNL1, GABRB1, GALNT7, GDF15, GFM2, GLIPR1L2, GLRB, GOLGA7B, GRIA3, GSDMB, GTF2E2, GXYLT1, HMGB1, HPF1, HPGD, HSPA2, HYAL4, IDNK, IGFBP2, IL31RA, IL3RA, IL7, INPP4B, INSL6, IQUB, ITGA1, JAM2, JMY, KCNG2, KCNMB2, KCNMB4, KCNQ3, KCTD8, KIAA1614, KLHL13, KLHL2, KLHL36, LHFPL1, LIX1, LPCAT2, LRTM3, LTBP1, LY96, MAP1LC3B2, MAP2, MAP3K7CL, MATN2, MBNL3, MDGA2, MDM2, MED12L, MEDAG, MGAM, MID1, MINDY4B, MMP2, MNS1, MRAP2, MROH2B, MSH4, MT-ATP6, MT-CO2, MT-CO3, MT-CYB, MT-ND3, MT-ND4L, MT-ND5, MTHFD2L, MTM1, MYLK, NAAA, NDFIP2, NEB, NECAB2, NEK5, NFASC, NMUR2, NNMT, NOSTRIN, NOVA1, NPNT, NPR3, NRK, NSG2, NUP210L, OIT3, OSMR, PALM2AKAP2, PARP8, PCDH9, PCNX2, PCSK5, PFKFB1, PFKFB4, PHF21B, PHLDA1, PIK3C2G, PIP4P2, PITX2, PKD1L3, PKD2, PLCE1, PLK4, PPM1B, PPP1R36, PPP2R2B, PRDM8, PREX2, PRICKLE1, PRICKLE2, PRKCH, PRKG2, PROS1, PRUNE2, PTCHD1, PTCHD4, PTGFR, PTH1R, PTPN7, PTPRB, PWWP3B, RGCC, RGS20, RND3, RNF175, RNF24, RNF6, RTTN, RUFY3, RUNDC3B, SAXO1, SCARB2, SCGB3A2, SEMA3D, SGTB, SH3RF3, SHOC1, SHROOM3, SIPA1L1, SLA, SLAIN2, SLC25A21, SLC39A10, SLC39A8, SLC48A1, SLC6A6, SLC7A13, SLC9B1, SLCO1C1, SLITRK4, SLN, SNCA, SNX8, SORBS3, SPAM1, SPATA6L, SPDYA, SPINK1, SPINK13, SPINK9, SPMIP2, SRCIN1, SRSF12, ST3GAL4, ST6GALNAC3, STAG2, STAT4, STYK1, SV2C, SYBU, SYNPR, SYT16, SYTL2, TAB3, TET2, TEX9, TG, THAP9, TMEM71, TMPRSS7, TMTC1, TNFRSF10B, TPM3, TRIM59, TRPC3, TTC23L, TTLL7, TULP2, TWSG1, UCHL1, UNC5C, UNC5D, UNC79, UNC80, USP38, USP53, UST, VCAN, VEGFC, VPS41, VTCN1, VWC2L, WASL, WIPF3, XPR1, YBX3, ZC2HC1A, ZDHHC14, ZFYVE16, ZMAT3, ZNF106, ZNF423, ZNF827

Column: NIHMS1835045-supplement-Supp_table_11_1.xlsx-RBM20_control-Gene
Genes (263): ABCA8, ABCC4, ABCC8, ABCG2, ACADL, ACTA2, ADAMTSL1, ADGRL3, ADM, AFF2, ALDH1A2, ALG13, ALG9, AMPD3, APBB2, APPL2, AQP9, ARFGEF3, ARGLU1, ARRB1, ASPG, ATAD2, ATOSA, ATP1B4, ATP2C1, ATPSCKMT, ATRNL1, ATXN7L1, BEX1, C14orf132, C1QTNF6, C5AR1, C5orf46, CAPN7, CARMIL1, CASD1, CCN2, CCNT2, CD226, CDH19, CDKL5, CEP126, CFAP58, CFAP70, CLEC16A, CLRN1, CNST, CNTFR, COBL, COL16A1, COL23A1, COL7A1, COTL1, COX10, CPEB4, CPED1, CRB1, CYP26B1, CYSLTR1, DAAM2, DHRS9, DIP2B, DLGAP1, DNAI7, DNER, DOCK5, DPP4, DYNC1LI1, ECE1, EDA2R, EFCAB13, EFHD2, ENKD1, EPHA7, ERAP1, ERCC4, EXOC6, FAM117B, FAM161A, FAT3, FLNB, FMO5, FNDC3B, GABPB2, GALNT18, GAS7, GEN1, GLT8D2, GPR171, GPR173, GRIA3, HBA1, HBA2, HBB, HBP1, HDX, HEG1, HK2, HMGN1, HMGN2, HMGN5, HSF2, HYAL4, IFT20, IGSF10, IKZF2, IL5RA, INTS3, INTU, IQUB, ITSN1, KCNAB2, KDM3A, KIAA0825, KIAA1191, KIAA1614, KIF1A, KIZ, KLHL4, KRABD3, L3MBTL4, LDLRAD4, LENG8, LGI4, LPIN1, LRRC1, MAFK, MAML2, MAP2, MAP3K7CL, MBNL3, MED12L, MGAT3, MICAL2, MKLN1, MORN4, MSH4, MTM1, MTMR14, MXD4, MYH11, MYL4, MYLK, NAAA, NCR3LG1, NDFIP2, NEB, NECAB2, NEDD4L, NEDD9, NFASC, NFE2L1, NNMT, NOSTRIN, NPAS3, NSG2, NTRK2, OGT, OSBPL1A, OSBPL6, P2RX1, PABPC4, PABPN1, PAG1, PALM2AKAP2, PCDH9, PCNT, PDCD1LG2, PDCD4, PDE3B, PDE8B, PDZD2, PEBP4, PGAP2, PHF21B, PHKA1, PITPNC1, PLCE1, PLIN2, PM20D2, PPM1B, PPM1E, PPP2R2B, PPWD1, PRKD1, PRUNE2, PSD3, PSMA1, PSME4, PTCH1, PWWP3B, RGS11, RHOBTB1, RND3, RPGR, RSRP1, RTN4, SCGB3A2, SESN3, SH3BP5, SH3GL3, SH3RF3, SHOC1, SLA, SLC16A12, SLC16A9, SLC1A3, SLC22A4, SLC22A5, SLC25A21, SLC25A27, SLC44A1, SLC66A2, SLC6A1, SLC7A2, SLC7A8, SLCO1C1, SLITRK4, SLN, SMARCA2, SMC6, SOCS1, SOCS2, SOX9, SPAM1, SPINK1, SPINK2, SRCIN1, SRPX, SRRM1, SUCLG2, SYNE2, SYTL2, TAB3, TASP1, TBC1D8, TCTN1, TDRP, TECTA, TG, TMTC1, TPM3, TSPYL2, TTC23, TTLL7, UACA, UNC13D, UNC80, UPP1, URB1, USP6NL, VPS13A, VTCN1, WIPI2, WNT9A, XPR1, YBX3, YWHAG, ZBTB49, ZMYND8, ZNF423, ZNF536, ZSCAN5A

Column: NIHMS1835045-supplement-Supp_table_11_1.xlsx-TTN_control-Gene
Genes (434): ABCG2, ABTB2, ACADL, ACE2, ACKR4, ACSS3, ADAM2, ADAM22, ADGRF4, ADGRL3, ADH4, AGMO, AHRR, AK3, ALCAM, ALDH1A2, ALDH6A1, ALDOB, ALG13, AMPD3, AMPH, ANKRA2, ANKRD31, ANTXR1, ANTXR2, APBB2, APPL2, AQP9, ARHGAP24, ARHGAP26, ARHGAP28, ARHGAP42, ARRDC3, ARSJ, ART4, ASB17, ATAD2, ATOSA, ATP10D, ATP11B, ATP1A4, ATP1B4, ATP2C1, ATRNL1, AZIN1, B3GALT5, BACH2, BBX, BCL2, BICC1, BICD1, BRCA2, BTBD8, C11orf65, C1QTNF7, C1orf21, C21orf91, C5AR1, C5orf46, C6, CA12, CA8, CARMIL1, CASD1, CASP8, CC2D2A, CCNJL, CD160, CD226, CDC14A, CDC37L1, CDKL5, CEACAM1, CENPC, CEP120, CFAP58, CFAP61, CFAP70, CFAP95, CHD1L, CHIC2, CHKA, CHRNE, CHST3, CHSY3, CLEC16A, CNGB1, COL12A1, COL23A1, COL8A1, COL9A1, COMMD1, COPS7B, COTL1, CPED1, CRACDL, CREB5, CREBRF, CRISPLD1, CYP2U1, CYREN, CYSLTR1, DAAM2, DCBLD2, DDX60L, DHRS3, DIXDC1, DLGAP1, DMTF1, DNAAF11, DNAH12, DNAI3, DNM3, DOCK5, DPYSL2, DUSP11, DYNC2H1, DZIP3, EDA2R, EFCAB13, ELOVL6, ELP1, EMC10, EPB41L4B, EPHA7, ERAP1, ERCC4, ERCC6L2, ERI2, ERLEC1, ERN1, EXOC6, EXT1, EYS, FAM149B1, FAM169A, FAM184A, FAM194C, FAM20A, FAM227B, FAT3, FAT4, FGD4, FGFR1OP2, FKBP5, FLACC1, FLI1, FMO4, FMO5, FMR1, FNDC3B, FOXO3, FOXP4, FRMD4B, FRRS1, FTCDNL1, GABRB1, GEMIN8, GEN1, GIN1, GLIPR1L2, GLRB, GLT8D2, GNAT3, GOLGA7B, GPR173, GPR176, GPR63, GREB1, GREB1L, GUF1, GXYLT1, HACL1, HBP1, HCLS1, HDDC2, HEG1, HEPH, HMGN2, HPGDS, HRH4, HYAL4, IL31RA, IL7, ILDR2, IMPG2, INSL6, INTU, IPCEF1, IPO11, IRAG1, IRAK3, ITGA1, ITPR2, JAK2, KATNAL2, KCNAB2, KCND2, KCNG2, KCNMB2, KCNMB4, KCNT2, KIF1A, KIFAP3, KLHL25, KLHL3, KLHL36, KLRF2, LDLRAD4, LIFR, LIMA1, LIX1, LPCAT2, LRTM3, LTBP1, MADD, MAOA, MAP2, MAP3K7, MAP3K7CL, MATN2, MBNL3, MBOAT2, MED12L, MED14, MFAP3, MFSD1, MID1, MINDY3, MLF1, MMP2, MNS1, MPP4, MRAP2, MSH4, MSMO1, MTHFD2L, MTM1, MTMR14, MTURN, MUC13, MYBPC1, MYBPC2, MYH11, MYLK, N4BP2L1, NAAA, NCR3LG1, NEB, NEK11, NFE2L1, NOSTRIN, NPNT, NPR3, NRK, NSG2, NUP210L, NXPE3, OIP5, OIT3, OSBPL1A, OSGIN2, PAFAH2, PALM2AKAP2, PAPLN, PAPSS2, PAQR3, PARP8, PCDH9, PCNX2, PCSK5, PDE3B, PDE7A, PDLIM1, PDZD2, PFKFB1, PHF21B, PHLDA1, PHYHD1, PIK3C2G, PIK3IP1, PIK3R1, PIP4P2, PITX2, PIWIL4, PKD2, PKHD1L1, PKP1, PLA1A, PLA2G5, PLCE1, PLP1, PLSCR4, PPEF1, PPM1B, PPM1E, PPP1CB, PPP1R36, PPP2R2B, PRCP, PRDM8, PREP, PREX2, PRICKLE1, PRICKLE2, PRKAB1, PRKD1, PRMT8, PROS1, PTCH1, PTCHD4, PTGFR, PTPN14, PTPN3, PWWP3B, RAB11FIP1, RAPGEF3, RASSF9, RBKS, RBL2, RBM46, RBPMS, RERGL, RFTN2, RGS13, RHOBTB1, RIDA, RIMOC1, RMDN2, RNF146, RNF217, RNF24, RPGR, RPS6KA2, RSPO3, RTTN, SCARB2, SCGB3A2, SESN3, SFRP5, SGTB, SH3GL3, SH3RF3, SHC3, SHC4, SHOC1, SLA, SLAIN2, SLC14A1, SLC16A12, SLC1A3, SLC35G1, SLC48A1, SLC4A7, SLC66A2, SLC6A1, SLC6A6, SLC7A11, SLC7A8, SLC8A3, SLCO1B1, SLCO6A1, SLITRK4, SLN, SLX4IP, SMC6, SMCO2, SMOC1, SMOC2, SNX8, SOD2, SPAM1, SPATA6L, SPDYA, SPINK1, SPINK2, SPINK9, SPMIP2, SPMIP6, SPOCK1, SPRED1, SPRED2, SRARP, SRCIN1, STARD4, STAT4, STRADB, STXBP5L, SULF1, SV2C, SYT10, SYTL2, TAB3, TBPL1, TEX9, TFDP2, TG, TIMMDC1, TINAG, TMEM108, TMEM185A, TMEM71, TMTC1, TPM3, TRIM23, TRPC1, TSC22D2, TTLL7, TUBE1, TWSG1, TXK, UACA, UBE3A, UBR4, UCP1, UNC5D, UNC80, URB1, USP53, UST, VPS41, VSNL1, VWA5B1, WASL, WDPCP, YWHAG, ZC2HC1A, ZMAT1, ZNF106, ZNF189, ZNF441, ZNF678, ZNF827, ZSWIM6

Column: NIHMS1835045-supplement-Supp_table_20_11.xlsx-control_LMNA-Gene
Genes (277): A4GALT, ABHD12B, ACE2, ACTG1, ADA, ADAMTS14, ADAMTS4, ADCY10, AGBL1, AGBL5, AKR1C1, ANGPT2, ANO10, AP1S3, APLNR, APOC1, APOD, APOE, AQP7, ARG2, ARL6IP5, BCAP29, BCL3, BHLHE40, BICDL1, BRK1, BTG1, C14orf119, C17orf58, C1orf56, C3, C7, CAMK1, CARD6, CARHSP1, CATSPERB, CCL11, CCL19, CCL2, CD63, CDC42EP2, CDH12, CDK2, CELA2B, CELF4, CENPF, CFD, CHRDL2, CIAO2B, CIT, CLCF1, CLDN14, CMTM7, COL6A2, COX7A2, CREB3L1, CRLF3, CSF1, CTSC, CYP4Z1, CYSLTR2, DAW1, DIAPH3, DLGAP5, DLK1, DNAJB7, DNHD1, DRC2, DUSP4, EDNRB, EMP3, EPHA6, ERMP1, ESPL1, ESR2, ETS1, EYS, EZH2, FADS2, FAM184A, FAM32A, FAR2, FBLIM1, FBLN2, FER1L6, FHL3, FILIP1L, FYRD1, GNL3, GPSM2, GRIK1, GRIN2C, GSTZ1, H1-2, H3-3B, HAS2, HIC1, ID2, IDO1, IER3, IGDCC4, IGFBP4, IGFBP6, INSRR, INSYN2A, INSYN2B, JUNB, KCNC1, KCNQ1, KIF18B, KIF4A, KNL1, LAMA4, LAPTM4A, LDHA, LDLR, LHFPL4, LIPG, LMNB1, LPAR6, LRP1, LRP4, LRRN4CL, LSAMP, LSP1, MAGED1, MARCHF1, MARCHF3, MARCKSL1, MASP2, MED9, MEDAG, MGP, MGST1, MILR1, MKRN3, MLLT11, MMP24, MOB3A, MON1A, MRAP, MROH2B, MRPL14, MRPL24, MT-CO1, MT-CO3, MT-CYB, MT-ND1, MT-ND4, MT-ND6, MTCH1, MTERF4, MTMR7, MYH13, MYH4, MYH6, NGF, NID2, NIT2, NOCT, NOVA1, NPPC, NRP1, P4HA3, PAM16, PAMR1, PAPPA2, PAX8, PCBP3, PCYOX1, PDE10A, PDGFRB, PGCKA1, PHGDH, PI15, PIM1, PLA2G2A, PLAC9, PLAU, PLAUR, PLEKHJ1, PLN, PLS1, PNKP, PNRC1, POLD2, PPIB, PPL, PRDX1, PSMB3, PTGFR, PTGIR, PTGS1, RAB11A, RARRES1, RCC1, RFK, RGS4, RIN1, RIPOR3, RNF24, RPL15, RPL22L1, RPL23A, RPLP0, RPLP1, RPS15A, RPS18, RPS3A, RTRAF, RUVBL1, S100A4, S100A6, SDF2L1, SELENBP1, SEPTIN9, SERF2, SERPINF1, SH2D2A, SH3GL2, SH3RF2, SIDT2, SLC18A2, SLC1A2, SLC25A5, SLC2A3, SLC31A1, SLC51A, SLCO2B1, SMC2, SMG6, SNAPC2, SNRPE, SNRPG, SNTG1, SOCS1, SORCS1, SPDYE1, SPDYE2, SPDYE2B, SPDYE5, SPMIP2, SREBF1, SRM, SRP14, SRSF2, SSR2, ST3GAL5, STEAP4, TCF7, TFR2, TIMELESS, TIMP1, TLL1, TM4SF1, TMA7, TMED9, TMEM179B, TMSB4X, TNFRSF12A, TOMM70, TOP2A, TOR1AIP2, TUBA1B, TUBB4B, TVP23B, TWIST1, TYR, UPP1, USP39, UTP4, VEGFD, WNT5B, ZC3H12A, ZNF230, ZNF492, ZNF565

Column: NIHMS1835045-supplement-Supp_table_20_11.xlsx-control_PKP2-Gene
Genes (108): ACTG1, ADA, ADAM19, ADAMTS9, ADAMTSL2, AFAP1, AGBL5, ANGPTL2, APOD, ARPC5L, BAHCC1, BCL3, BHLHE40, BTG1, CCL2, CD63, COL15A1, COL6A2, CTSC, CXCL12, CYSLTR2, EIF5B, ELANE, EMILIN1, ENG, FBLIM1, FBLN1, FGF12, FHL3, G0S2, GFM1, GRAMD4, GUCY1B1, GXYLT2, HES1, HIC1, ID2, IER3, IGFBP4, KANK2, KCNQ1, KIFC3, LAMA4, LDHA, LDLR, LITAF, LOXL2, LRP1, LRP4, LSP1, MAP3K19, MARCKSL1, MIDN, MRC2, MT-CO1, MT-CO2, MT-CYB, MT-ND1, MYH6, MYL6, NGFR, NID2, NPPC, OSMR, PAMR1, PDGFRB, PGCKA1, PIM1, PKNOX2, PLA2G2A, PLAC9, PLAU, PLAUR, PLEKHA4, PPL, PRICKLE1, PTGIR, PTGIS, RAB26, RARRES1, RPL23A, RPLP0, RPS2, RRBP1, S100A6, SERPINE2, SH3BGRL3, SH3PXD2A, SLC2A3, SLC6A6, SMC2, SMG6, SOX4, SPDYE2, SPDYE5, ST3GAL5, SYNJ2, TEAD4, TIGAR, TIMP1, TM4SF1, TMEM214, TRDN, TTN, TYR, UPP1, YWHAH, ZBTB21

Column: NIHMS1835045-supplement-Supp_table_20_11.xlsx-control_PVneg-Gene
Genes (102): ACE2, ACVRL1, ADA, ADAMTS14, ADAMTS4, ADAMTS9, ADRA1A, APOD, APOE, ASAH2B, ATP1B3, BHLHE40, C1QTNF1, C3, CATSPERB, CCBE1, CCL2, CD63, CFD, CHRDL2, CIAO2B, COL6A2, CTSC, CYC1, DDX21, EDNRB, EIF5B, ELANE, FGF12, FTH1, GAPDH, GNL3, GPX3, GRID2, HES1, HIC1, IFITM3, IFRD2, IGFBP4, INSYN2B, KAZN, KCNQ1, KLHL31, LSAMP, MARCKSL1, MGST1, MRPS21, MT-ATP6, MT-CO1, MT-CO2, MT-CO3, MT-CYB, MT-ND4, MT1X, MYBPC3, NGF, NOB1, NPPC, NR4A3, NRAP, PAPPA2, PCBP3, PI15, PLA2G2A, PLAC9, PNN, PNRC1, PPARG, PPM1L, RARRES1, RCC1, RIPOR3, RNF152, RNF157, RPL10, RPL13, RPL13A, RPL15, RPLP0, RPLP2, RPS8, RYR2, S100A6, SELENOK, SELENOS, SH3PXD2A, SLC16A12, SLC39A14, SORBS2, SPCS2, SPDYE2, SPDYE5, SPRTN, SRL, SSR2, SYN3, TBX20, TIMP3, TLL1, TYR, VCP, XKR9
